Paper: PMC12009313
Source: Rummagene, which extracts columns of genes from supplementary tables. Genes are given as human symbols even where the study used another organism, and not in the table's order.

Column: 41398_2025_3366_MOESM6_ESM.xlsx-Sheet1_-_TableS3_pmb_cis-eQTL_g-Unnamed_2
Genes (1098): AASDH ABAT ABCA12 ABCA7 ABCC10 ABCC9 ABCF2 ABHD12 ABHD12B ABHD3 ABR ABTB2 ACADM ACAP2 ACHE ACOT1 ACOX3 ACP3 ACRBP ACTR3C ACTR8 ACVR2B ADAM19 ADAM23 ADAMTS18 ADAT1 ADCY2 ADCY6 ADCY8 ADORA3 ADPRM AEBP1 AFG1L AGBL3 AGFG1 AGL AIG1 AKAP9 ALG8 ALLC ALOX5 ALS2 AMACR AMPD3 AMZ2 ANAPC4 ANGPTL4 ANKRD10 ANKRD23 ANKRD24 ANKRD27 ANKRD37 ANKRD40 ANKRD61 ANO1 AOC3 AP3B2 APEH APOC2 APOE AQP11 ARFIP2 ARFRP1 ARHGAP25 ARHGAP28 ARL14EP ARL17A ARNT ARPC5L ARSB AS3MT ASPH ASPN ATF7IP2 ATG10 ATP5F1C ATP5MC2 ATP6V1C2 ATP6V1E1 ATP6V1H ATP8B3 ATRIP ATXN3 B4GALNT4 B4GALT5 B4GALT7 BANP BATF3 BCKDHA BHLHE23 BIN2 BKGD BLOC1S2 BMPER BMS1 BRMS1L BST2 BTBD7 BTNL9 C11orf87 C16orf95 C2CD4A C5orf15 C6orf47 C8orf74 C9orf153 C9orf40 CA12 CA3 CAB39L CABCOCO1 CACNG4 CALHM4 CALML3 CAMSAP2 CATSPERB CBR4 CBX8 CC2D2B CCBE1 CCDC106 CCDC110 CCDC122 CCDC158 CCDC163 CCDC172 CCDC174 CCDC30 CCDC32 CCDC66 CCDC68 CCDC7 CCDC90B CCL15 CCL2 CCL3 CCN1 CCNDBP1 CCNE2 CCNY CCT2 CD274 CD33 CD37 CD6 CDHR1 CDKN2C CDON CEBPD CENPP CENPV CEP120 CEP128 CEP192 CERCAM CFAP210 CFB CHCHD2 CHCHD6 CHERP CHFR CHRAC1 CHRNA4 CHRNA5 CHSY3 CHTF8 CIB4 CIMIP1 CIP2A CKAP2 CLASP2 CLDN19 CLDN23 CLEC2A CLGN CLIP4 CLTCL1 CLXN CNN1 CNTNAP2 COA1 COG4 COL24A1 COMMD10 COMMD3 COQ10B COX8A CPAP CPEB4 CPLX1 CPNE1 CPNE3 CREBRF CREG2 CRHR2 CRISPLD1 CRYBG3 CRYZ CSH2 CSNK2B CTAGE1 CTCFL CTHRC1 CTIF CTSA CTSB CTSD CTSH CWF19L1 CYB5A CYBRD1 CYFIP2 CYP24A1 CYP39A1 CYP4V2 DAD1 DAXX DBNDD1 DCAF5 DCAKD DCHS1 DCLK1 DCT DDX1 DDX51 DDX52 DDX55 DEK DENND5B DEPDC1B DHCR24 DHRS11 DHRS2 DHRS4L2 DHTKD1 DISP3 DLGAP4 DLL3 DLST DMRT3 DMWD DMXL1 DNAH10 DNAH5 DNAH6 DNAJB1 DNAJC15 DNAJC30 DOCK3 DOK2 DONSON DPCD DPYSL2 DRC2 DSC1 DTX3L DUOX1 DUS2 DUS3L DYNC1LI2 DZANK1 DZIP1 EFCAB13 EFCAB6 EFHB EGLN1 EIF1AD EIF2A EIF2B2 EIF3E EIF3H EIF4A3 EIF5B EIPR1 ELAVL1 ELOVL2 ELP1 ENDOG ENPEP ENPP4 ENPP5 EPB41L2 EPB41L3 EPB41L4B EPB41L5 EPCAM EPO EPS15 ERAP1 ERAP2 ERC1 ERICH1 ERLIN1 ERMAP ETS1 ETS2 ETV6 EVI2A EVI2B EXD3 EXOSC2 EXOSC6 EXOSC8 F5 FADS1 FADS2 FAHD1 FAM149A FAM181A FAM184A FAM220A FAM228A FAM228B FAM8A1 FARP2 FBN3 FBXO27 FCGBP FER1L6 FEV FGF19 FGF3 FHIT FIZ1 FKBP11 FLG FLT3 FLYWCH1 FMO2 FOLR2 FOSB FOXF1 FOXI1 FOXL1 FOXRED2 FPGT FPR3 FRA10AC1 FREM2 FREM3 FRG1 FRS3 FRZB FSCN1 FSCN2 FSIP1 FTSJ3 FUT5 FXYD4 FZR1 GAA GABBR2 GABRA5 GAD2 GAL GALNT16 GALNT17 GAP43 GAREM1 GARNL3 GBP7 GCC2 GCFC2 GDA GET1 GJA3 GJA9 GJC1 GLI2 GLIPR1L2 GLP2R GLRA3 GLRX3 GLT1D1 GNA15 GNAO1 GNAS GNB1 GNG11 GNG3 GNL3 GNPNAT1 GON7 GPAM GPATCH2L GPD2 GPNMB GPR135 GPR19 GPSM2 GRAMD1C GRIN2B GSAP GSDME GSTM1 GSTM3 GSTM5 GSTO2 GSTP1 GSTT1 GTF2A1 GTF2H5 GUCY1A2 H1-3 H2AC25 H2AC6 H2AZ2 HAPSTR1 HAT1 HDAC10 HDLBP HEATR1 HELB HEMK2 HERPUD1 HGF HIBCH HIGD2A HILPDA HINT2 HIPK4 HLA-A HLA-DMA HLA-DPA1 HLA-DPB1 HLA-DRB1 HLA-DRB5 HLTF HMGB1 HMGCS2 HNRNPC HNRNPK HOMER3 HORMAD1 HOXC8 HP1BP3 HPCAL4 HPR HRC HRH1 HSD17B14 HSD17B4 HSPA14 HSPA1B HSPA5 HTR1D ICOSLG IFIT1 IGFL1 IGSF23 IHO1 IL10RB IL19 IL22RA1 IL31RA IL33R IL38 IMMP1L INHBB INTS1 INTS5 IPCEF1 IPO8 IQCB1 IRF2BPL ITGB3BP ITGB8 ITLN1 JCAD KCNE4 KCNF1 KCNS2 KCTD10 KCTD11 KDM1B KHSRP KIF1C KIF21B KLHL5 KLK11 KLKB1 KLRC2 KLRC3 KMT2C KMT2E KNG1 KNSTRN KRI1 KRT5 KRT6C KRT73 KRT80 KRT85 KRT9 KRTAP5-2 KRTAP6-2 KRTAP8-1 KYAT3 L3HYPDH LANCL1 LATS1 LCN9 LDHB LDHC LEMD3 LENG1 LEUTX LGALS3BP LGI1 LIAT1 LIMK2 LIPI LMBR1 LONP2 LPCAT3 LRRC1 LRRC2 LRRC37A LRRC71 LRRC72 LSM14A LY6G5C LY6G6F LYPD4 LYST LZTR1 MAEA MAEL MAMDC2 MANEA MAP10 MAP3K8 MAP4K4 MAPDA MAPK4 MARCHF1 MARCHF2 MAST1 MBOAT7 MDFIC MDH1B MED10 MED12L MEPCE METTL13 METTL21A METTL21C METTL26 METTL27 METTL6 MFSD11 MICU3 MKRN2 MKX MMAB MMP13 MON1B MORN3 MORN4 MOXD1 MPHOSPH6 MPIG6B MRAS MRPL18 MRPL19 MRPL24 MRPL39 MRPS25 MS4A5 MSH3 MSH4 MTIF2 MTREX MTRR MUC20 MXD4 MXRA7 MYBPC1 MYH2 MYL1 MYO1D MYOM2 MYOM3 MYRFL MYT1L NAA20 NAALAD2 NACC2 NANOG NARS2 NAXE NCAN NCAPG2 NCLN NCS1 NDUFAF1 NDUFAF4 NDUFS4 NEB NECTIN3 NEDD4L NEIL3 NEK1 NEK11 NEK9 NELL1 NFKBIL1 NFRKB NIP7 NIT1 NKAIN3 NKAIN4 NKX6-3 NLRP2 NMRK1 NOL10 NOP10 NOP58 NOS2 NOX5 NOXO1 NOXRED1 NPAS2 NPPA NPSR1 NR1I2 NRG4 NRGN NRSN1 NSG1 NSUN6 NT5C3B NTF4 NUCB1 NUCKS1 NUP155 NUP42 NUP88 NUP93 NXPE3 NYAP2 OAF ODF2 OGFOD1 OGFRL1 OLA1 OLFM2 OMA1 OR10G3 OR1L6 OR1L8 OR1N1 OR2AK2 OR2L13 OR2L2 OR2L3 OR2L8 OR2M2 OR2M4 OR3A2 OR51L1 OR51Q1 OR52A1 OR52B4 OR5C1 OR6A2 OR6C74 OR7D2 OR8B2 OR9G4 OSBPL6 OTOR OVOL3 OXGR1 OXLD1 P2RY12 PAAF1 PACRGL PADI4 PALD1 PARL PARN PARVA PATE4 PAX8 PAXIP1 PBX4 PCCA PCDHA8 PCDHB16 PCDHB8 PCDHGB2 PCMTD2 PCNP PCSK7 PCYOX1 PCYOX1L PDE4D PDGFRL PDK1 PDYN PEPD PEX16 PEX5L PGAM2 PGBD5 PIBF1 PIGL PIGN PIGZ PIK3R5 PIP5KL1 PIWIL2 PKD2L1 PKIB PLA2G7 PLCB2 PLD6 PLEK PLEKHA1 PLEKHS1 PLIN3 PLLP PLXDC2 PLXNB2 PMPCA PNMA1 PNMA8B PNPLA2 PNPLA8 PODN POLD2 POLE POLR1A POLR2L POMT2 POT1 POU5F1B PPAN PPID PPIL3 PPM1M PPP1R1A PPP1R3B PPP2CB PPP4C PRIM1 PRMT3 PRNP PROKR2 PRPH2 PRR23A PSMB1 PSMD13 PSMG1 PSMG4 PTEN PTGER3 PTGFR PTGR3 PTPN3 PTPRA PTTG1IP PUS1 PWP2 PXDN PYGL QDPR QRICH2 R3HDM2 RAB3GAP1 RAC1 RAD51C RAPGEF3 RARB RASL11A RBM18 RC3H1 RCN1 RCOR2 RCVRN REM2 REP15 RESP18 RETSAT REV3L RFPL4AL1 RGR RGS2 RGS20 RHBDD1 RHBDL1 RHBDL3 RHOC RHOH RIPK4 RLIG1 RLN1 RNASE2 RNASE8 RNASEL RNF103 RNF175 RNF5 RNF6 ROBO1 ROPN1 RORB ROS1 RPA2 RPL13 RPL22L1 RPL4 RPL41 RPLP2 RPRD1B RPS15 RPS23 RPTOR RRBP1 RSRC1 RTN2 RTP2 RUFY2 RXFP2 RYR3 S100A13 S100B SAFB2 SAMD12 SAMD5 SAMSN1 SAPCD1 SCGB1D4 SCN2B SCN7A SCUBE3 SDHA SEC23IP SEC31B SELENOF SELENOO SEPTIN11 SEPTIN14 SEPTIN3 SERPINA4 SERPINH1 SETD9 SFMBT2 SFRP1 SFXN4 SGCG SGPP2 SHD SIRAL2 SIRPA SIRT7 SLC25A26 SLC25A27 SLC25A29 SLC25A3 SLC26A8 SLC27A4 SLC29A4 SLC33A1 SLC38A1 SLC38A11 SLC39A1 SLC45A1 SLC60A1 SLC6A13 SLC6A19 SLC7A1 SLCO4C1 SLN SLPI SMARCD3 SMC2 SMIM20 SMIM43 SMIM8 SMPD2 SMPDL3A SNAP29 SNCAIP SND1 SNX14 SNX6 SOAT1 SOX14 SPACDR SPAG16 SPATA16 SPATA2 SPATA20 SPATA7 SPCS3 SPEM2 SPMIP6 SPRN SPRYD7 SPTLC1 SRR SS18L2 SSTR5 ST3GAL5 STAM STARD4 STATH STEAP2 STON2 STOX1 STPG1 STPG2 STRN STUB1 STYXL1 SUDS3 SULF2 SUMO3 SUPT3H SV2C SYCP2L SYNE4 SYNJ2 SYT10 TAFA2 TANGO6 TAPBPL TAS2R46 TBC1D1 TBC1D22A TBC1D22B TBC1D4 TBCCD1 TC2N TCERG1 TCF3 TDRD5 TEAD1 TEC TECPR1 TEK TELO2 TENM4 TENT5A TFB1M TGIF1 THEMIS2 THNSL2 TIAM1 TIMM50 TIPRL TIRAP TLCD4 TLR6 TM6SF1 TMC3 TMC4 TMCC3 TMED8 TMEM117 TMEM119 TMEM132C TMEM14A TMEM161A TMEM165 TMEM178A TMEM200B TMEM204 TMEM223 TMEM238 TMEM38B TMEM41B TMEM63B TMIGD2 TMPRSS3 TMPRSS9 TNFAIP6 TNFRSF10C TNFSF12 TNFSF13B TNRC18 TOGARAM2 TPPP TRAP1 TRAPPC13 TREM2 TREML2 TRIAP1 TRIM25 TRIM26 TRIM38 TRIM44 TRIM60 TRIP4 TRIP6 TRIT1 TRMT5 TRNT1 TRPV2 TRPV4 TSC22D2 TSHR TSHZ3 TSLIG3A TSLIG3B TSSK3 TTC12 TTC23 TTC27 TTI2 TTL TTN TUBB2A TUBGCP5 TXLNB TXNDC17 TYW3 UBASH3A UBE2F UBL3 UBN1 UBQLN4 UBTD1 UCHL3 UFSP2 ULK4 UNC45B UPK1A UQCRC1 USO1 USP42 USP8 UVSSA VARS2 VCF1 VEZT VN1R2 VRK3 VWDE WDR11 WDR27 WDR4 WDR41 WDSUB1 WHAMM WIPF1 WNK1 WNT3 WNT4 WRNIP1 XKR9 XRRA1 YIPF3 YLPM1 YWHAQ ZCCHC24 ZDHHC17 ZDHHC20 ZDHHC7 ZFAND6 ZFP82 ZHX3 ZMYND10 ZMYND12 ZMYND19 ZNF124 ZNF132 ZNF14 ZNF154 ZNF266 ZNF331 ZNF33A ZNF404 ZNF415 ZNF473 ZNF502 ZNF548 ZNF556 ZNF559 ZNF605 ZNF629 ZNF638 ZNF653 ZNF680 ZNF728 ZNF738 ZNF804A ZNF808 ZNF813 ZNF839 ZNF85 ZNF850 ZNHIT3 ZSCAN31 ZSWIM3 ZSWIM7

Column: 41398_2025_3366_MOESM8_ESM.xlsx-Sheet1_-_TableS5_pmb_cis-eQTL_e-Unnamed_12
Genes (18): CACNA1B HLA-DRB1 HSP90B1 ILF3 KANSL1 NCALD NF1 PHIP PIP4K2B PSMD13 PSMG1 PTPRZ1 SIRPA SMARCAD1 SNX6 TULP4 USP24 ZNF138

Column: 41398_2025_3366_MOESM17_ESM.xlsx-Sheet1_-_TableS9_core_gene_set-Unnamed_1
Genes (110): AARS2 ABLIM2 ADCY5 ADNP AKAP11 AKT1 AMOTL1 ANK2 AP3D1 ARHGEF4 ASH1L ATF2 ATP2B1 ATP9A AXL BCL6 BOD1L1 CACNA1C CACNA1G CACNA2D1 CAMTA1 CGREF1 CHD5 CILK1 CLPTM1 CNOT4 COL24A1 CRAT CSDE1 CSNK1A1 CSTF3 CTBP1 DAGLA DLAT DYNC2H1 ENTPD4 EZR FAM120A FBXO16 FBXO34 GARIN1A GAS7 GOLGB1 GRIN2A GTF3C4 HERC1 JAK3 JARID2 KCNN3 KDM6B KIF3C KLHL5 LMBR1L MACF1 MAGI2 MAP7 MLLT1 MUC16 MYO5A NEIL3 NELFCD NFIC NOL6 NPRL3 NPSR1 NR3C2 NRXN1 NRXN2 OMG PCLO PIK3R4 PKN2 PLEKHM1 PPCS PREP PROM1 PRORP PSMA3 PSMD11 PTK2 QRICH1 RADIL RANBP9 RB1CC1 RESF1 RFX1 RNFT1 RYR2 SATB1 SIGLEC6 SLX4IP SMARCAD1 SMG7 SORCS1 SPAG5 SRPK1 STRBP TACC1 TRAPPC10 TRIO TRPV1 TSC22D1 USP13 WDTC1 XPO7 ZFC3H1 ZMYM2 ZNF777 ZNFX1 ZYG11B
